Paper: PMC6173297
Source: Rummagene, which extracts columns of genes from supplementary tables. Genes are given as human symbols even where the study used another organism, and not in the table's order.

Column: v1.xml-Table_2-Gene
Genes (11): SLC51A NR1H4 PPARG MTTP SLCO1B1 UGT2B4 PCK2 ABCB4 PPARGC1A PON1 HNF4A

Column: v1.xml-Table_3-Unnamed_0
Genes (8): ADH1A ADH1C CPS1 FABP1 ADH4 SLC3A2 ALDOB ADH1B
